Paper: PMC6513752
Gene lists read by software from the paper's tables and supplementary files (Rummagene). Names were converted to human gene symbols, whatever the organism studied; row order is not kept.

Column: v1.xml-TABLE_1-Genes_Upregulated_2-Fold
Genes (28): ANGPT2, ANGPTL2, ANGPTL4, CDH5, COL18A1, COL4A3, CXCL2, EDIL3, EPHB2, FBLN5, FGF4, FST, HEY1, HSPG2, IL12A, ITGA4, ITGB3, KIT, PDGFB, PDGFRB, PECAM1, PTN, THBS1, THBS2, TIE1, TNF, TNNI1, TYMP
